Paper: PMC8635994
Source: Rummagene, which extracts columns of genes from supplementary tables. Genes are given as human symbols even where the study used another organism, and not in the table's order.

Column: Table_1.xlsx-Feuil1-Table_S1_Najem_Highly_differentiated_Melanocytic
Caption: Click here for additional data file
Genes (75): ABCB5, ACTG2, ADAM23, ALDH1A1, APOD, APOE, ASPA, ATP10B, AZGP1, BIRC7, CA12, CCL18, CDH3, COL5A3, CPQ, CRYAB, CTSK, DCT, DLGAP1, DNAJA4, EDNRB, EMILIN1, FGFBP2, FOXD3, FXYD3, GMPR, HTR2B, IFI6, IRF4, KCNE4, LSAMP, MAF, MAL, MAMDC2, MAPK4, MLANA, MLC1, MMP2, MPZ, MX2, NID1, NSG1, OCA2, PDE3A, PLA1A, PLEKHB1, PLP1, PMP2, PRDM7, PRELP, PYCARD, QPRT, ROBO2, RTP4, S100A4, S100B, SCIN, SELENBP1, SERPINF1, SERPING1, SESN3, SHC4, SLC22A17, SLC24A5, SLC7A8, ST8SIA6, TFPI2, TMEM255A, TMPRSS13, TMT1A, TNS1, TRIM63, TRPM1, TYR, TYRP1

Column: Table_3.xlsx-GeneList_Tyr-padj_0_05_and_log2FoldChange_2
Caption: Click here for additional data file
Genes (446): ABCA1, ABCC9, ABTB3, ADAMTS12, ADAMTS18, ADAMTS6, ADIRF, ADM2, AJUBA, AKNA, ALDH1L2, ALOXE3, ALPK2, ALS2CL, AMH, AMIGO2, AMOTL2, ANKFN1, ANKRD1, ANKRD18A, ANTXR2, AOX1, APBB1IP, APCDD1L, ARFGEF3, ARHGAP22, ARHGAP29, ARHGAP40, ARHGEF28, ASNS, ASTN1, ATP8B1, AXL, B3GALT5, BASP1, BCAR3, BDNF, BEND7, BMP2, BMP6, BMPER, BNC1, BRINP2, C5AR1, C6orf141, CA9, CACNA2D3, CACNG7, CACNG8, CALB2, CARD10, CARD11, CBS, CCBE1, CCN1, CCN2, CCND2, CD163L1, CD274, CDC42EP3, CDCA7L, CDH12, CDH13, CDH18, CDH4, CDH8, CDYL2, CEBPB, CEBPG, CHAC1, CHRM3, CLDN1, CLMP, CLU, CMKLR1, CMKLR2, CNTNAP3, CNTRL, COL13A1, COL17A1, COL1A1, COL27A1, COL4A6, COL5A1, COL6A2, COLEC10, COX19, CPA4, CPED1, CREB5, CRIM1, CSRNP1, CTH, CYP2S1, CYRIA, DDAH1, DENND2A, DMBT1, DNAH11, DNAH5, DNER, DNMBP, DPF3, DSC1, DSEL, DUSP5, E2F7, EDIL3, EDN1, EEF1A2, EFEMP1, EFNB2, EGFR, ELAVL2, ELMOD1, EPB41L4B, EPHA2, EPHB1, EPHB2, EREG, ERN1, ERRFI1, ETS2, EXPH5, F2RL3, FAM167A, FAM171A1, FAM241A, FAT3, FAT4, FERMT1, FGF13, FGF2, FGF5, FJX1, FLG, FLNB, FLRT2, FOXF1, FOXL1, FOXP1, FRMPD4, FUT1, FZD8, GABRE, GADD45A, GAS6, GATA3, GCSAML, GOLT1A, GPC6, GPR68, GPT2, GRAMD1B, GREM1, HBE1, HBEGF, HCN4, HEG1, HHIP, HMGA2, HOXB9, HRH1, HS3ST3A1, HS3ST3B1, HTR1F, IGF2BP1, IL12A, IL15RA, IL18R1, IL1A, IL32, IL33R, IL4R, IL6, IL7R, INHBA, INHBB, INHBE, IRX4, ISL1, ITGA10, ITGA11, ITGA2, ITPRIP, JAG1, JPH2, KBTBD8, KCNG1, KCNJ15, KCNMA1, KCNQ3, KIAA1549, KIAA1671, KLC3, KLF4, KRT18, KRT5, KRT7, KRT75, KRT8, KRT80, KRT81, KRTAP2-3, KSR2, LAMC2, LCP1, LDB2, LDOC1, LIF, LIFR, LIMCH1, LOXL1, LOXL2, LPAR1, LRIG1, LTBP1, LTF, LYPD6B, MAGEA1, MAGEC1, MAGEC2, MAGEC3, MAGI1, MAL2, MAMDC4, MAP3K21, MAP3K7CL, MAP3K9, MAPK13, MARCHF1, MARCHF4, MECOM, MET, MICAL2, MKX, MMRN2, MPP4, MPP7, MSR1, MTHFD2, MXD1, MXRA5, MYADM, MYCT1, MYH9, MYLK, MYO18B, MYO5B, NALCN, NLRP12, NLRP2, NLRP3, NREP, NRG1, NRP1, NTN4, NUAK1, ODAD2, OGFRL1, OLAH, OLIG2, OR2W3, OR51B4, OSCAR, OSMR, P3H2, PALLD, PALM2AKAP2, PAPPA2, PASD1, PAWR, PCED1B, PCK2, PCLO, PCOLCE2, PCSK5, PDCD1LG2, PDE1C, PDE5A, PDGFA, PDGFB, PDGFC, PEAR1, PHLDB2, PITX1, PKP2, PLAU, PLCH1, PLCH2, PLCXD2, PLEKHN1, PLS1, PLXNA2, PLXNA4, PODXL, POU2F2, PPP1R15A, PRDM8, PRDM9, PRKAA2, PSAT1, PTN, PTPRB, PTPRD, PTPRE, PTPRF, PTPRN2, PTPRR, PVR, PXDN, RAB3B, RAB3IP, RAP1GAP2, RELN, RGS7, RIMS2, RIN2, RNF217, ROBO4, ROS1, RUNX1T1, RUNX2, RUSC2, RXFP1, RYR2, SACK1B, SACK1G, SALL3, SAMD12, SAMD3, SAMSN1, SAPCD2, SCARA3, SCG5, SCN5A, SCUBE1, SDC1, SDC4, SDK1, SEL1L3, SEMA3A, SERINC2, SERPINB7, SERPINB8, SERPINE1, SESN2, SGCZ, SH2D5, SH3GL3, SH3RF1, SH3RF2, SHANK2, SHB, SIM2, SLC14A1, SLC1A5, SLC35F2, SLC35F3, SLC38A1, SLC6A9, SLC7A11, SLC8A1, SMAD7, SMURF2, SNAPC1, SOX11, SOX9, SPANXC, SPANXD, SPHK1, SPNS2, SPNS3, SPOCK1, ST18, STAC, STC2, STEAP2, STEAP3, STX1A, SUSD4, SVEP1, SYT1, TBX3, TCF4, TENM1, TENM2, TENM3, TESPA1, TGM2, THRB, THSD4, THSD7B, THY1, TLE4, TLL1, TM4SF1, TM4SF18, TMC5, TMEM156, TMEM158, TMEM184A, TMEM200A, TMEM47, TMEM92, TMPRSS15, TNFRSF11B, TNFRSF9, TOX2, TPBG, TPD52L1, TPTE, TRHDE, TRIB3, TRIM58, TRIML2, TRPC4, TRPM2, TSHZ3, TSPAN12, TSPAN18, TSPAN5, TUBE1, UBE2QL1, UNC5D, USP43, VAT1L, VEGFA, VEGFC, VGLL2, VGLL3, VIP, VOPP1, VSTM1, VWA5B1, WNT5A, WNT5B, WWC1, XDH, ZEB1, ZNF215, ZNF22, ZNF385D, ZNF521, ZNF560, ZNF804A

Column: Table_3.xlsx-GeneList_Ctrl-padj_0_05_and_log2FoldChange_-2
Caption: Click here for additional data file
Genes (423): A2M, ABAT, ABCB5, ABCC2, ABCD1, ACP3, ACP5, ACSS1, ACTG2, ADAM23, ADD3, ADGRG1, ADPRH, ALDH1A1, ALX1, ANGPTL2, APOC1, APOD, APOE, APOLD1, ARHGEF10L, ARRB1, ARSL, ASAH1, ASB9, ASPA, ATP10A, ATP10B, ATP6V0A1, ATP6V0D1, AZGP1, B4GALNT3, BAALC, BAMBI, BICDL1, BIRC7, BOC, BRSK2, BST2, C10orf90, C11orf96, C1QTNF1, C1S, C1orf21, C2, CA12, CA14, CA8, CACHD1, CACNA1D, CADM3, CADPS, CAPG, CAPN3, CARD16, CASP1, CCL18, CCL2, CCN5, CD36, CD74, CDH1, CDH19, CDH3, CDHR1, CDK18, CEACAM1, CELSR1, CERS4, CERT1, CFB, CHSY3, CITED1, CMPK2, CMTM5, CNP, CNTFR, COL24A1, COL5A3, CPQ, CRACD, CRIP2, CRTAC1, CRYAB, CRYL1, CSRP2, CST1, CST2, CTHRC1, CTSH, CTSK, CTSS, CTTNBP2, CXCL1, CYB561A3, CYGB, CYP27A1, CYP7B1, CYTL1, DAAM2, DCLK1, DCN, DCT, DLGAP1, DNAH1, DNAI3, DNAJA4, DOK5, EDNRB, EMILIN1, ENPP2, ERBB3, ESRP1, EXTL1, FAM124A, FAM167B, FAM174B, FAM78B, FAP, FBXL7, FCGRT, FCRLA, FDCSP, FEZ1, FGFBP2, FHDC1, FMO4, FOS, FOXD3, FTH1, FTL, FXYD3, FYB1, GALC, GALNT3, GALNT5, GAPDHS, GAS7, GASK1B, GJA3, GJB1, GLUL, GMPR, GNAL, GNG2, GPM6B, GPNMB, GPR137B, GPR155, GPR19, GPR27, GREB1, GRIP1, GYG2, H1-2, H2AC6, H2BC12, H2BC21, H2BC5, HACD4, HLA-DMA, HLA-DMB, HLA-DPA1, HLA-DQB1, HLA-DRA, HLA-DRB1, HLA-DRB5, HLA-F, HMG20B, HNMT, HPGD, HPN, HR, HSPA12A, HSPA1A, HSPA1B, HSPA2, HSPA8, HSPB8, HSPG2, HTATIP2, HTR2B, ID2, IFI44L, IFI6, IFIT1, IFIT2, IFIT3, IFITM1, IFITM3, IGSF11, INSYN1, IP6K3, IRF4, ISM1, ITGB8, ITPKB, KAT2B, KCNE4, KCNH8, KCNJ13, KCP, KCTD12, KIAA0930, KIAA1755, KIF1A, KMO, LARGE1, LGALS3, LGI3, LGI4, LINGO1, LRP3, LRRK2, LSAMP, LXN, LY6E, LYST, LZTS1, MAF, MAL, MAMDC2, MAN1C1, MAP2, MAP2K6, MAPK4, MARCKSL1, MBP, MCC, MCF2L, MCOLN3, MFSD12, MIA, MITF, MLANA, MLC1, MMP17, MMP2, MMP8, MPZ, MX2, MYH14, MYO1D, N4BP3, NCALD, NFATC4, NGFR, NICOL1, NID1, NKAIN4, NLGN1, NPM2, NRCAM, NSG1, NYNRIN, OAS1, OAS2, OASL, OCA2, OLFML2B, P2RX7, PAG1, PAQR8, PCDH7, PCDHGC3, PCSK1N, PDE10A, PDE3A, PDE4A, PDE4B, PDGFD, PHACTR1, PHLDA3, PI15, PIK3R3, PIPOX, PIR, PKD1L2, PKNOX2, PLA1A, PLEKHA4, PLEKHB1, PLP1, PLXNB3, PLXNC1, PMEL, PMP2, POSTN, PPM1H, PRDM7, PRELP, PTGES, PTPRZ1, PYCARD, QPCT, QPRT, RAB32, RAB38, RAB3A, RAB3C, RAB5B, RAP1GAP, RCBTB2, RDH8, RENBP, RFTN2, RGS1, RHOJ, RIPOR2, RNF128, RNF144A, RNF150, ROBO2, ROPN1, ROPN1B, RPH3A, RTP4, RUNDC3A, S100A1, S100A4, S100B, SALL2, SASH1, SCG2, SCG3, SCIN, SCUBE2, SDC2, SDC3, SDCBP, SELENBP1, SEMA3B, SEMA6A, SEMA6D, SEPTIN3, SERINC5, SERPINF1, SERPING1, SESN3, SFTPC, SGCD, SGK1, SH3BGRL, SHC4, SLC15A3, SLC22A17, SLC24A4, SLC24A5, SLC45A2, SLC6A17, SLC7A8, SNCA, SORBS1, SORBS2, SORCS1, SOSTDC1, SOX10, SOX13, SOX2, SOX4, SPARCL1, SPON2, SPP1, SRGAP3, SSX1, ST6GALNAC2, ST8SIA6, STAT2, STK32A, STX7, STXBP6, SYNGR1, SYP, SYT11, TAMALIN, TBC1D7, TCN1, TEKTIP1, TF, TFF3, TFPI2, TGFBR3, THEMIS2, TIMP1, TMC6, TMCC2, TMEM169, TMEM255A, TMOD2, TMPRSS13, TMT1A, TMTC2, TNFRSF14, TNFRSF19, TNFSF9, TNS1, TRIM2, TRIM63, TRMT9B, TRO, TRPM1, TSPAN10, TTC28, TTYH2, TUBA1A, TUBB2B, TUBB3, TUBB4A, TYMP, TYR, TYRP1, UBL3, UCN2, UGT8, UNC13A, UNC80, VAMP5, VAMP8, VEPH1, VWA1, WARS1, WIPF3, XAF1

Column: Table_3.xlsx-GeneList_RPMI-padj_0_05_and_log2FoldChange_2
Caption: Click here for additional data file
Genes (29): AXL, C5orf46, CHRM3, COL5A1, DSEL, EGFR, GPC6, LOXL2, LPAR1, MAGEC2, MT1E, MT2A, NREP, P3H2, PDE1C, SEC61G, SH2D5, SLC1A5, SOX9, SPANXD, STC2, TCAF2, TMEM45A, TMEM47, TPBG, TSPAN5, VEGFC, WNT5A, ZNF521

Column: Table_3.xlsx-GeneList_HamF10-padj_0_05_and_log2FoldChange_-2
Caption: Click here for additional data file
Genes (110): A2M, ADAM23, ADAMTS4, AKAP6, ANKRD28, ANKRD44, C21orf91, CA12, CA14, CACNA1D, CCL18, CDH1, CDH3, CDK2, CDK5R1, CEACAM1, CPEB2, CPVL, CRACD, CTAG2, CTSS, CXCL1, CXCL8, DMXL2, DNAJA4, DYNC1LI2, EDNRB, FAM43A, FGD4, FMN1, FXYD3, FYB1, GLUL, GPM6B, GPR143, GYG2, HMCN1, HTR2B, IGSF3, IRF4, ITGB3, ITGB8, ITPKB, KAT2B, LRRK2, MAMDC2, MAPK4, MCOLN3, MICAL1, MITF, MLANA, MME, MMP8, MTPN, MTSS1, MYH14, MYO1D, MYO5A, NAV2, NGFR, NUP210, P2RX7, PAG1, PDE10A, PDE3A, PDE4B, PLA1A, PLEKHA5, PLP1, PLXNC1, PMEL, PMP2, PRDM7, PTPRJ, QPCT, RAB27A, ROBO2, SCG2, SCIN, SECISBP2L, SELENBP1, SEMA6A, SERINC5, SERPINF1, SESN3, SHC4, SLC24A5, SLC45A2, SLC7A8, SNCA, SORBS1, SSX1, SYNE2, TANC1, TMEM255A, TMPRSS13, TOP2A, TRIM63, TRPM1, TSPAN10, TUBB4A, TYRP1, UBL3, VEPH1, VGF, WDFY1, ZDHHC20, ZEB2, ZFYVE16, ZNF106
